Source: Rummagene, which extracts columns of genes from supplementary tables. Genes are given as human symbols even where the study used another organism, and not in the table's order.

Genes (17): RPS23 RPS25 FAU HTR1E RPS26 RPS15 RPS13 RPS17 RPS21 RPS19 RPS20 RPS18 RPS16 RPS24 RPS29 RPS28 RPS27
Column: jop-166-e36-s001.pdf-17-S36

Paper: PMC11808693
